Paper: PMC10799360
Source: Rummagene, which extracts columns of genes from supplementary tables. Genes are given as human symbols even where the study used another organism, and not in the table's order.

Column: 12887_2024_4555_MOESM2_ESM.xlsx-Sheet1-Unnamed_1
Genes (553): AATF ABL1 ACAA2 ACKR3 ACVR1 ACVR1B ADORA1 AEN AGT AGTR2 AIFM1 AKT1 ANXA6 APAF1 APPL1 AR ARHGEF2 ARL6IP5 ARMC10 ARRB2 ASAH2 ATF3 ATF4 ATM ATP2A1 ATP2A3 ATP5IF1 AVP BAD BAG3 BAG5 BAG6 BAK1 BAX BBC3 BCAP31 BCL10 BCL2 BCL2A1 BCL2L1 BCL2L10 BCL2L11 BCL2L12 BCL2L14 BCL2L2 BCL3 BCLAF1 BDKRB2 BDNF BECN1 BID BIK BIRC6 BLOC1S2 BMF BMP4 BMP5 BMPR1B BNIP3 BNIP3L BOK BRCA1 BRCA2 BRSK2 BTK CAAP1 CASP1 CASP10 CASP12 CASP2 CASP3 CASP4 CASP5 CASP8 CASP8AP2 CASP9 CAV1 CCAR2 CCK CD14 CD24 CD27 CD28 CD38 CD3E CD44 CD5 CD70 CD74 CDIP1 CDKN1A CDKN2D CEBPB CFLAR CHAC1 CHCHD10 CHEK2 CIB1 CIDEB CLU COA8 COL2A1 CRADD CREB3 CREB3L1 CRH CRIP1 CSF2 CSNK2A1 CSNK2A2 CTH CTNNA1 CTSC CTTN CUL1 CUL2 CUL3 CUL4A CUL5 CX3CL1 CX3CR1 CXCL12 CYLD CYP1B1 DAB2IP DAP DAP3 DAPK1 DAPK2 DAPK3 DAPL1 DAXX DBH DCC DDIAS DDIT3 DDIT4 DDX3X DDX47 DDX5 DEDD DEDD2 DELE1 DEPTOR DIABLO DIDO1 DNAJA1 DNAJC10 DNM1L DPF2 DYRK2 E2F1 E2F2 EDA2R EIF2AK3 ELL3 ENO1 EP300 EPHA2 EPO ERBB3 ERCC6 ERN1 ERN2 ERO1A ERP29 EYA1 EYA2 EYA3 EYA4 FADD FAF1 FAIM FAIM2 FAM162A FAS FASLG FASTK FBH1 FBXW7 FEM1B FGA FGB FGF10 FGFR1 FGFR3 FGG FHIT FIGNL1 FIS1 FNIP2 FSTL1 FXN FYN FZD9 G0S2 GABARAP GATA1 GATA4 GCLM GDNF GFRAL GGCT GHITM GNAI2 GNAI3 GPER1 GPX1 GRINA GSDME GSK3A GSK3B GSKIP GSTP1 GZMB HDAC1 HERPUD1 HGF HIC1 HIF1A HINT1 HIP1 HIP1R HIPK1 HIPK2 HMGB2 HMOX1 HNRNPK HRAS HRK HSPA1A HSPA1B HSPB1 HTRA2 HTT HYAL2 HYOU1 ICAM1 IFI16 IFI27 IFI27L1 IFI27L2 IFI6 IFNB1 IFNG IGF1 IKBKE IL12A IL19 IL1A IL1B IL2 IL20RA IL33 IL4 IL6R IL7 INCA1 ING2 ING5 INHBA INHBB INS ITGA6 ITGAM ITGAV ITM2C ITPR1 ITPRIP IVNS1ABP JAK2 JMY JUN KDM1A KITLG KRT18 KRT8 LCK LGALS12 LGALS3 LRRK2 LTBR LY96 MADD MAEL MAGEA3 MAP2K5 MAP3K5 MAPK7 MAPK8 MAPK8IP1 MAPK8IP2 MAPK9 MARCHF7 MAZ MCL1 MDM2 MELK MFF MIF MKNK2 MLH1 MLLT11 MMP9 MNT MOAP1 MPV17L MSH2 MSH6 MSX1 MUC1 MUL1 MYBBP1A NACC2 NANOS3 NBN NCK1 NCK2 NDUFA13 NDUFS3 NFATC4 NFE2L2 NGF NGFR NHERF1 NKX3-1 NLE1 NME5 NMT1 NOC2L NOG NOL3 NONO NOS3 NOX1 NR4A2 NUPR1 OPA1 P2RX4 P2RX7 P4HB PAK2 PAK5 PARK7 PARP1 PARP2 PAWR PCGF2 PDCD10 PDCD5 PDCD6 PDIA3 PDK1 PDK2 PDPK1 PDX1 PEA15 PELI3 PERP PF4 PHIP PHLDA3 PIAS4 PIDD1 PIH1D1 PIK3R1 PINK1 PLAGL2 PLAUR PLEKHF1 PLSCR3 PMAIP1 PML POLB POU4F1 POU4F2 PPARD PPIA PPIF PPM1F PPP1CA PPP1R13B PPP1R15A PPP2R1B PPP3CC PPP3R1 PRDX2 PRELID1 PRKCA PRKCD PRKDC PRKN PRKRA PRODH PSEN1 PSMD10 PSME3 PTEN PTGIS PTH PTPN1 PTPN2 PTPRC PYCARD QARS1 RAF1 RB1 RBCK1 RELA RET RFFL RHOT2 RIPK1 RIPK3 RNF183 RNF186 RNF34 RNF41 RPL11 RPL26 RPS27L RPS3 RPS6KB1 RPS7 RTKN2 RTL10 S100A8 S100A9 SCG2 SCN2A SCRT2 SELENOK SELENOS SEPTIN4 SERINC3 SERPINE1 SFN SFPQ SFRP1 SFRP2 SGMS1 SGPL1 SGPP1 SH3RF1 SHH SHISA5 SIAH2 SIVA1 SKIL SLC25A5 SLC35F6 SMAD3 SNAI2 SOD1 SOD2 SORT1 SP100 SRC SRPX SSTR3 STK11 STK24 STK25 STK3 STK4 STRADB STX4 STYXL1 TAF9 TAF9B TCF7L2 TERT TFDP2 TFPT TGFB1 TGFB2 TGFBR1 THBS1 TICAM1 TICAM2 TIMM50 TIMP3 TLR3 TLR4 TM2D1 TMBIM1 TMBIM6 TMC8 TMEM102 TMEM109 TMEM117 TMEM14A TMEM161A TNF TNFAIP3 TNFRSF10A TNFRSF10B TNFRSF10C TNFRSF12A TNFRSF1A TNFRSF1B TNFRSF25 TNFSF10 TNFSF12 TOPORS TP53 TP53BP2 TP63 TP73 TPD52L1 TPT1 TRADD TRAF1 TRAF2 TRAF7 TRAP1 TRIAP1 TRIB3 TRIM32 TRIM39 TXNDC12 TYROBP UACA UBB UBE2K UBE4B UMOD UNC5B URI1 USP28 USP47 VDAC2 VNN1 WDR35 WNT4 WWOX XBP1 YAP1 YBX3 YWHAB YWHAE YWHAG YWHAH YWHAQ YWHAZ ZC3HC1 ZDHHC3 ZMYND11 ZNF205 ZNF385A ZNF385B ZNF622 ZSWIM2

Column: 12887_2024_4555_MOESM2_ESM.xlsx-Sheet1-Unnamed_2
Genes (51): AIM2 BAK1 BAX CASP1 CASP3 CASP4 CASP5 CASP6 CASP8 CASP9 CHMP2A CHMP2B CHMP3 CHMP4A CHMP4B CHMP4C CHMP6 CHMP7 CYCS ELANE GPX4 GSDMA GSDMB GSDMC GSDMD GSDME GZMB HMGB1 IL18 IL1A IL1B IL6 IRF1 IRF2 NLRC4 NLRP1 NLRP2 NLRP3 NLRP6 NLRP7 NOD1 NOD2 PJVK PLCG1 PRKACA PYCARD SCAF11 TIRAP TNF TP53 TP63

Column: 12887_2024_4555_MOESM2_ESM.xlsx-Sheet1-Unnamed_3
Genes (87): ABCC1 ACACA ACO1 ACSF2 ACSL1 ACSL3 ACSL4 ACSL5 ACSL6 AIFM2 AKR1C1 AKR1C2 AKR1C3 ALOX12 ALOX15 ALOX5 ATG5 ATG7 ATP5MC3 BACH1 CARS1 CBS CD44 CHAC1 CISD1 CP CRYAB CS CYBB DPP4 EMC2 FADS2 FANCD2 FDFT1 FTH1 FTL FTMT G6PD GCLC GCLM GLS2 GOT1 GPX4 GSS HMGCR HMOX1 HSBP1 HSPB1 IREB2 KEAP1 LPCAT3 MAP1LC3A MAP1LC3B MAP1LC3C MT1G NCOA4 NFE2L2 NFS1 NOX1 NQO1 OTUB1 PCBP1 PCBP2 PEBP1 PGD PHKG2 PRNP PROM2 PTGS2 RPL8 SAT1 SAT2 SLC11A2 SLC1A5 SLC39A14 SLC39A8 SLC3A2 SLC40A1 SLC7A11 SQLE STEAP3 TF TFRC TP53 VDAC2 VDAC3 ZEB1

Column: 12887_2024_4555_MOESM2_ESM.xlsx-Sheet1-Unnamed_4
Genes (365): ABL1 ABL2 ACER2 ADRA1A ADRB2 AKT1 AMBRA1 ATF6 ATG101 ATG13 ATG14 ATG2A ATG2B ATG5 ATG7 ATM ATP13A2 ATP6V0A1 ATP6V0A2 ATP6V0B ATP6V0C ATP6V0D1 ATP6V0D2 ATP6V0E1 ATP6V0E2 ATP6V1A ATP6V1B1 ATP6V1B2 ATP6V1C1 ATP6V1C2 ATP6V1D ATP6V1E1 ATP6V1E2 ATP6V1G1 ATP6V1G2 ATP6V1H AUP1 BAD BAG3 BCL2 BCL2L11 BECN1 BMF BNIP3 BNIP3L BOK C9orf72 CALCOCO2 CAMKK2 CAPN1 CAPNS1 CASP1 CASP3 CDC37 CDK5 CDK5R1 CHMP4A CHMP4B CISD2 CLEC16A CLN3 CLU CPTP CSNK2A2 CTSA CTTN DAP DAPK1 DAPK2 DAPK3 DAPL1 DCN DDIT3 DDRGK1 DEPDC5 DEPP1 DHRSX DNM1L DRAM1 DRAM2 EEF1A1 EEF1A2 EIF2AK4 EIF4G1 EIF4G2 ELAPOR1 EP300 EPM2A ERCC4 ERN1 EXOC1 EXOC4 EXOC7 EXOC8 FBXL2 FBXO7 FBXW7 FEZ1 FEZ2 FLCN FOXK1 FOXK2 FOXO1 FOXO3 FTH1 FTL FYCO1 FZD5 GAPDH GATA4 GBA1 GFAP GNAI3 GOLGA2 GPR137 GPR137B GPSM1 GSK3A GSK3B HAX1 HDAC6 HERC1 HGF HIF1A HMGB1 HMOX1 HSP90AA1 HSPA8 HSPB1 HSPB8 HTR2B HTRA2 HTT HUWE1 IFI16 IFNG IKBKG IL10 IL10RA IL4 IRGM ITPR1 KAT5 KAT8 KDM4A KDR KEAP1 KIF25 KLHL22 KLHL3 LACRT LAMP1 LAMP2 LAMP3 LAMTOR1 LAMTOR2 LAMTOR3 LAMTOR4 LAMTOR5 LARP1 LEP LEPR LGALS8 LRRK2 LRSAM1 LZTS1 MAP1LC3A MAP1LC3B MAP1LC3C MAP3K7 MAPK15 MAPK3 MAPK8 MAPT MCL1 MEFV MET MFN2 MFSD8 MID2 MLST8 MT3 MTCL1 MTCL2 MTCL3 MTDH MTM1 MTMR3 MTMR4 MTMR8 MTMR9 MTOR NCOA4 NEDD4 NLRP6 NOD1 NOD2 NPC1 NPRL2 NRBP2 NUPR1 OPTN ORMDL3 OSBPL7 PAFAH1B2 PARK7 PHB2 PHF23 PIK3C2A PIK3C3 PIK3CA PIK3CB PIK3R2 PIM2 PINK1 PIP4K2A PIP4K2B PIP4K2C PJVK PLEKHF1 PLK2 PLK3 POLDIP2 PRKAA1 PRKAA2 PRKAB1 PRKAB2 PRKACA PRKAG1 PRKAG2 PRKAG3 PRKD1 PRKN PSAP PTPN22 PYCARD QSOX1 RAB39B RAB3GAP1 RAB3GAP2 RAB7A RAB8A RALB RASIP1 RB1CC1 RETREG1 RETREG3 RHEB RIPK2 RMC1 RNF152 RNF41 RNF5 ROCK1 RPTOR RRAGA RRAGB RRAGC RRAGD RUBCN RUFY4 SCFD1 SCOC SEC22B SESN1 SESN2 SESN3 SH3BP4 SH3GLB1 SIRT1 SIRT2 SLC38A9 SMCR8 SMG1 SNCA SNRNP70 SNX32 SNX5 SNX6 SPTLC1 SPTLC2 SQSTM1 SREBF1 SREBF2 STAT3 STBD1 STING1 STK11 STUB1 SUPT5H SVIP SYNPO2 TAB2 TAB3 TBC1D14 TBC1D25 TBK1 TEX264 TFEB TICAM1 TIGAR TLK2 TMEM150A TMEM150B TMEM150C TMEM39A TMEM39B TMEM59 TOMM7 TP53 TP53INP1 TP53INP2 TPCN1 TPCN2 TREM2 TRIB3 TRIM13 TRIM14 TRIM21 TRIM22 TRIM27 TRIM34 TRIM38 TRIM5 TRIM6 TRIM65 TRIM68 TRIM8 TRIML1 TRIML2 TSC1 TSC2 TSPO UBA5 UBQLN1 UBQLN2 UBQLN4 UCHL1 UFC1 UFL1 UFM1 ULK1 USP10 USP13 USP30 USP33 USP36 UVRAG VDAC1 VPS13C VPS13D VPS26A VPS26B VPS35 WAC WASHC1 WDFY3 WDR24 WDR41 WDR6 WDR81 WIPI2 ZC3H12A ZKSCAN3 ZMPSTE24

Column: 12887_2024_4555_MOESM2_ESM.xlsx-Sheet1-Unnamed_5
Genes (94): AIFM1 ALOX15 BAX BCL2 BID BIRC2 BIRC3 CAMK2B CAPN1 CAPN2 CASP1 CASP8 CFLAR CHMP1A CHMP2A CHMP2B CHMP4A CHMP4B CHMP4C CHMP5 CHMP6 CHMP7 CYBB CYLD DNM1L EIF2AK2 FADD FAF1 FAS FASLG FTH1 FTL GLUD1 GLUD2 HMGB1 HSP90AA1 IFNAR1 IFNAR2 IFNB1 IFNG IFNGR1 IFNGR2 IL1A IL1B IL33 IRF9 JAK1 JAK2 JAK3 MAPK8 MLKL NLRP3 PARP1 PGAM5 PLA2G4A PPIA PPID PYCARD RBCK1 RIPK1 RIPK3 RNF31 SHARPIN SMPD1 SPATA2 SQSTM1 STAT1 STAT2 STAT3 STAT4 STAT5A STAT5B STAT6 TICAM1 TLR3 TLR4 TNF TNFAIP3 TNFRSF10A TNFRSF10B TNFRSF1A TNFSF10 TRADD TRAF2 TRAF5 TRPM7 TYK2 USP21 VDAC1 VDAC2 VDAC3 VPS4A XIAP ZBP1

Column: 12887_2024_4555_MOESM2_ESM.xlsx-Sheet1-Unnamed_6
Genes (14): ATP7A ATP7B CDKN2A DLAT DLD FDX1 GCSH GLS LIAS LIPT1 MTF1 PDHA1 PDHB SLC31A1

Column: 12887_2024_4555_MOESM2_ESM.xlsx-Sheet1-Unnamed_7
Genes (6): ADPRS AIFM1 HSPA1A MIF OGG1 RNF146

Column: 12887_2024_4555_MOESM2_ESM.xlsx-Sheet1-Unnamed_8
Genes (12): ATG5 ATG7 BECN1 CDC42 CDH1 CTNNA1 CYBB MYH14 RHOA RNF146 RUBCN UVRAG

Column: 12887_2024_4555_MOESM2_ESM.xlsx-Sheet1-Unnamed_9
Genes (7): CAMP ELANE MIA MMP1 MPO PADI4 SLC8A1

Column: 12887_2024_4555_MOESM2_ESM.xlsx-Sheet1-Unnamed_10
Genes (219): ABCA2 ABCB9 ACP2 ACP5 ADGRE2 AGA AP1B1 AP1G1 AP1M1 AP1M2 AP1S1 AP1S2 AP1S3 AP3B1 AP3B2 AP3D1 AP3M1 AP3M2 AP3S1 AP3S2 AP4B1 AP4E1 AP4M1 AP4S1 ARF1 ARL8B ARSA ARSB ARSG ASAH1 ATP10B ATP13A2 ATP6AP1 ATP6V0A1 ATP6V0A2 ATP6V0A4 ATP6V0B ATP6V0C ATP6V0D1 ATP6V0D2 ATP6V1H BLK BLOC1S1 BLOC1S2 BORCS5 BORCS6 BTK CBL CD164 CD300A CD63 CD68 CD84 CHGA CLN3 CLN5 CLNK CLTA CLTB CLTC CLTCL1 CLU CPLX2 CTNS CTSA CTSB CTSC CTSD CTSE CTSF CTSG CTSH CTSK CTSL CTSO CTSS CTSV CTSW CTSZ DEF8 DNASE2 DNASE2B ENTPD4 FER FERRY3 FES FGR FLCN FOXF1 FTH1 FTL FUCA1 GAA GAB2 GALC GALNS GATA2 GBA1 GCC2 GGA1 GGA2 GGA3 GLA GLB1 GM2A GNPTAB GNPTG GNS GUSB HDAC6 HEXA HEXB HGS HGSNAT HMOX1 HPS6 HSPA8 HYAL1 IDS IDUA IGF2R IL13 IL13RA2 IL4 IL4R KIF1B KIT KXD1 LAMP1 LAMP2 LAMP3 LAMTOR1 LAPTM4A LAPTM4B LAPTM5 LAT LAT2 LGALS9 LGMN LIPA LRRK2 LYN M6PR MAN2B1 MANBA MAP1LC3A MAP6 MCOLN1 MFSD8 MILR1 MRGPRX2 MT3 MYH9 NAGA NAGLU NAGPA NAPSA NCOA4 NDEL1 NEDD4 NEU1 NPC1 NPC2 NR4A3 PDPK1 PIK3C3 PIK3CD PIK3CG PIP4K2A PIP4K2B PIP4P1 PLA2G15 PLA2G3 PLEKHM1 PLEKHM2 PPT1 PPT2 PSAP PSAPL1 PTGDR PTGDS RAB34 RAB3A RAB7A RAC2 RUBCNL S100A13 SCARB2 SGSH SLC11A1 SLC11A2 SLC17A5 SMPD1 SNAP23 SNAPIN SNX16 SNX4 SORL1 SORT1 SPAG9 SPHK2 SQSTM1 STXBP1 STXBP2 SUMF1 SYK SYTL4 TCIRG1 TFEB TMEM106B TPP1 TSLIG3A UNC13D VAMP7 VAMP8 VPS33A VPS33B VPS4A ZFYVE16

Column: 12887_2024_4555_MOESM2_ESM.xlsx-Sheet1-Unnamed_11
Genes (6): CA9 CHUK IKBKB IKBKG NFKB1 RELA

Column: 12887_2024_4555_MOESM3_ESM.xlsx-Sheet1-Table_S3_475_DEGs_between_neonatal_sepsis_and_control_samples_in_GSE69686
Genes (446): ABCB10 ABHD12B ABHD2 ACER3 ACP3 ACSL1 ACSL4 ADAM9 ADAMTS3 ADGRE1 ADGRE3 ADGRG3 AGFG1 AGO4 AIM2 ALCAM ALDH5A1 ALOX5 ALOX5AP ALPK1 ALPL ANKRD22 ANKRD34B ANKS1A ANXA1 ANXA3 AP3B2 APAF1 APH1B AQP9 ARG1 ARG2 ARHGAP18 ARL8A ASCC2 ASPH ATP11B ATP13A3 ATP6V1C1 ATP8B4 ATP9A BASP1 BATF BAZ1A BCAT1 BCL11B BCL2A1 BCL6 BMX BPI BST1 C1orf162 C3AR1 C5AR1 CA4 CA8 CACNA1E CAMK4 CARD6 CC2D2B CCR1 CCR7 CD163 CD24 CD28 CD300LF CD3D CD3E CD3G CD40LG CD5 CD58 CD74 CD96 CDADC1 CDC123 CEACAM1 CEACAM4 CENPW CEP55 CHCHD7 CHIT1 CHKA CLC CLEC12A CLEC12B CLEC1B CLEC4D CLEC4E CLEC5A CNIH4 CORO2A CPD CR1 CSNK1A1L CST7 CTSC CX3CR1 CYBB CYP19A1 CYP1B1 CYYR1 DAAM2 DACH1 DDB1 DDX60L DHRS9 DIAPH2 DNAJA4 DNAJC13 DOCK10 DPY19L3 DRAM1 DYNLT5 DYSF DZIP3 E2F2 EEIG1 ELOVL6 EMB EMC2 ENTPD1 ENTPD7 ERI1 ERO1A ETS2 EVL EXT1 F5 FAM151B FAM20A FAM89A FAR2 FCAR FCER1A FCER1G FCGR1A FCGR2A FCMR FECH FEM1A FGD4 FIG4 FKBP5 FLOT1 FLVCR2 FNDC3B FOLR3 FOXO4 FPR1 FPR2 FSD1L GALNT14 GALNT2 GALNT3 GALNT5 GCA GGH GIMAP7 GLA GLRX GMFG GNAQ GNS GPR141 GPR160 GPR174 GPR183 GPR84 GRB10 GSPT1 GYG1 GZMA H1-5 H2BC14 HAUS4 HBZ HCAR3 HCK HEBP1 HGF HHEX HIP1 HK3 HLA-DRA HNRNPLL HP HPGD HPR HPSE HSCB HSDL2 IDI1 IFIT1B IGF2BP2 IGFBP7 IGSF6 IL10 IL10RB IL18R1 IL18RAP IL1R1 IL1R2 IL1RN IL7R IRAK3 IRAK4 ITGAM ITK ITLN1 KBTBD7 KCNE1 KCNH7 KIAA0825 KIF1B KL KLHL2 KLRB1 KLRF1 LARP1 LBH LCN2 LDHA LEF1 LGALS1 LGALS2 LILRA5 LIMK2 LIN7A LIPM LIPN LPCAT2 LRRN3 LXN LY96 MAML2 MANSC1 MAP2K6 MAP3K5 MAPK14 MBOAT1 MCEMP1 MCTP1 MCTP2 MERTK METTL9 MGAM MICAL2 MILR1 MKNK1 MLKL MME MMP8 MMP9 MMRN1 MS4A4A MTHFD2 NABP1 NCF4 NDUFAF1 NECAB1 NEDD4 NELL2 NFATC2 NIBAN1 NKG7 NLRC4 NME8 NOP10 NSUN7 NUDT5 OCIAD2 OLAH OLFM4 OMG OSCAR OTULINL P2RX1 P2RY13 PADI2 PADI4 PAM PAPSS1 PCGF5 PCYT1A PDGFC PDSS1 PECR PFKFB2 PFKFB3 PGD PGK1 PGLYRP1 PGM2 PHOSPHO1 PHTF1 PIK3AP1 PIK3CB PIK3R2 PITHD1 PLAC8 PLB1 PLCG1 PLD1 PLEK PLIN2 PLIN3 PLP2 PLSCR1 PLVAP PLXNC1 PPARG PPM1M PPP1R3D PRDM5 PRKAR2A PRKCH PROS1 PSTPIP2 PTPN22 PYGL PYHIN1 QTMAN RAB27A RAB31 RALGAPA2 RANBP10 RASGRP1 RBM38 RBMS1 RCAN3 RETN RHD RNASE2 RNASE3 RNF123 RNF144B RP2 RPIA RRAGD RTN3 S100A11 S100A12 S100A9 S100P SACK1A SAMSN1 SCPEP1 SDHAF3 SEC14L4 SELENBP1 SERPINA1 SERPINB1 SERPINB10 SERPINB2 SFRP2 SHOC1 SIGLEC10 SIGLEC14 SIGLEC5 SIGLEC9 SIPA1L2 SIRPB1 SIRPD SKAP1 SLC14A1 SLC16A6 SLC1A3 SLC22A15 SLC25A24 SLC25A40 SLC26A8 SLC28A3 SLC36A4 SLC51A SLC7A5 SLCO4C1 SLFN5 SLPI SMPDL3A SORT1 SOX6 SPTA1 SPTB SRSF8 ST6GALNAC3 ST6GALNAC4 STAT3 SULF2 SULT1B1 SYCP2 TBC1D8 TCAIM TCF7 TCN1 TCN2 TDRD9 TESPA1 THEM5 TIFA TIPARP TLR1 TLR2 TLR4 TLR5 TLR8 TM6SF1 TMEM120A TMEM245 TMEM260 TMEM87B TMT1B TNFSF13B TOX TPK1 TRAK2 TRIM10 TRIM25 TRPS1 TSPAN2 TSPAN5 TSPAN7 TSPO TUBB2A TYROBP UBE2J1 UBE2O UBQLN2 UGCG UPP1 USB1 USP12 VNN1 VNN2 VPS54 VSIG4 VSTM1 VWA5A WDFY3 WFDC1 WSB1 XK YIPF1 ZDHHC19 ZDHHC20 ZNF438

Column: 12887_2024_4555_MOESM4_ESM.docx-0-Term
Genes (6): AP3B2 CX3CR1 GNS S100A9 STAT3 TSPO
